Paper: PMC7890448
Source: Rummagene, which extracts columns of genes from supplementary tables. Genes are given as human symbols even where the study used another organism, and not in the table's order.

Column: MSB-17-e9840-s013.xlsx-Sheet2-Unnamed_2
Caption: difference of 165 amino acids in the primary sequence caused by the update (Dataset **EV11**)  Dataset EV11  Click here for additional data file
Genes (15): ATXN2 CAST CCDC50 COMT CSNK2A1 CUX1 DIABLO FAM135A MCM3 OTUD6B PARG RAD50 SMYD3 TPM4 WDR26

Column: MSB-17-e9840-s022.xlsx-Sheet2-HGNC_gene
Caption: all data, these losses can still prove problematic when key proteins of interest (Dataset **EV20**)  Dataset EV20  Click here for additional data file
Genes (17): AUP1 DMD ESYT2 EXOC3 INTS3 IRAG2 MYO6 NUDT1 PALLD PNPLA6 PRPSAP1 RABGEF1 SDR39U1 SNX6 SUMF2 TCEAL1 TSLIG3A

Column: MSB-17-e9840-s024.xlsx-Sheet2-HGNC_gene
Caption: Source Data for Figure 5  Click here for additional data file
Genes (116): AGK AHSG AKT2 ALDH1B1 ANXA11 ATG2A AUP1 AURKA BIRC5 BRIP1 CAST CCDC50 CD59 CHEK1 CHTOP CNOT3 COMT CR1 CSNK2A1 CUX1 DBT DDX24 DDX41 DHX30 DIABLO DMD DOCK8 DOCK9 DST ECT2 ERC1 ESYT2 EXOC3 FAM135A FBXL18 FECH FHL2 G6PD GLB1 GRIPAP1 GSTZ1 HEXB HNRNPAB HNRNPDL IMPDH1 INPP5D INTS3 IRAG2 IST1 KANSL3 KCNAB2 KTN1 LARP1 LARS2 LIMS1 LMO7 MAPK8 MBD3 MCM3 MPST MRTFA MTHFD1 MYO6 MYO9A MYO9B NFAT5 NRF1 NUDT1 NUMB OTUD6B PALLD PARG PAX2 PDLIM2 PEG10 PIN4 PNPLA6 PNPO PPP2R2D PREP PRORP PRPSAP1 PRRC2C PXK RABGEF1 RAD50 RNF126 RPL11 SAMHD1 SART3 SDR39U1 SEPHS1 SHMT1 SHTN1 SMYD3 SNX12 SNX6 SNX7 SOX5 SPC24 SUMF2 SVIL SYNM TCEAL1 TPM4 TRERF1 TSLIG3A USO1 UTP4 VGLL4 VIPAS39 WDR26 WNK1 XRCC1 YAP1 ZNF726

Column: MSB-17-e9840-s020.xlsx-Sheet2-Gene_Name
Caption: our new dataset and those reported previously (Appendix Fig S9). This rich dataset (Dataset **EV18**)  Dataset EV18  Click here for additional data file
Genes (2380): AAAS AARSD1 ABCD3 ABCE1 ABCF1 ABI1 ABL1 ABRACL ABT1 ACAA1 ACAA2 ACAD8 ACAD9 ACADS ACADSB ACADVL ACAP1 ACAT1 ACAT2 ACBD3 ACBD7 ACD ACIN1 ACLY ACO2 ACOT7 ACOX1 ACP1 ACSF2 ACSF3 ACSL3 ACSL4 ACSS1 ACTB ACTBL2 ACTL6A ACTN1 ACTN4 ACTR1A ACTR2 ACTR3 ADA ADAM12 ADAMTS17 ADAR ADAT2 ADD1 ADD3 ADH5 ADI1 ADISSP ADO ADRM1 ADSL ADSS2 AFF1 AFF4 AFG2A AFG2B AFG3L2 AGFG1 AGFG2 AHCYL2 AHDC1 AIFM1 AIMP1 AIMP2 AK2 AK6 AKAP11 AKAP17A AKAP8 AKAP9 AKR1B1 AKR1C3 AKT1 AKT2 ALAS1 ALDH18A1 ALDH3A2 ALDH5A1 ALDH6A1 ALDOA ALG13 ALG3 ALG5 ALKBH2 ALKBH5 AMPD3 ANAPC11 ANAPC15 ANAPC5 ANAPC7 ANKHD1 ANKLE2 ANKRD17 ANKRD54 ANLN ANP32A ANP32B ANP32E ANXA1 ANXA11 ANXA2 ANXA6 ANXA7 AP1M1 AP2B1 AP3D1 AP3M1 APEH APEX1 APIP APLF APOBEC3C APPL1 APRT APTX AQR ARF1 ARF4 ARF5 ARF6 ARFGAP1 ARFGAP3 ARFRP1 ARHGDIB ARHGEF2 ARHGEF6 ARID1A ARID2 ARID4B ARID5B ARL1 ARL2BP ARL3 ARL6IP4 ARL6IP6 ARMC1 ARMC6 ARMCX3 ARMH3 ARNT ARPC1B ARPC2 ARPC4 ARPC5 ARPP21 ARV1 ASF1B ASMTL ASPM ASRGL1 ASS1 ATAD1 ATAD2 ATAD3B ATAD5 ATF2 ATF7IP ATG16L1 ATG3 ATG4C ATIC ATL3 ATOX1 ATP10A ATP13A1 ATP1A3 ATP23 ATP2A2 ATP5F1A ATP5F1C ATP5F1E ATP5PD ATP5PO ATP6V0D1 ATP6V1A ATP6V1C1 ATP6V1G1 ATRN ATXN10 ATXN2 ATXN2L ATXN3 ATXN7 ATXN7L3B BACH1 BAG1 BAG2 BAG3 BAG4 BAG5 BAK1 BANF1 BARD1 BAZ1A BAZ1B BCAS2 BCAT1 BCAT2 BCCIP BCKDHB BCL10 BCL11B BCL9 BCLAF1 BCR BDH1 BEND3 BKGD BLM BLMH BLOC1S3 BLOC1S5 BLOC1S6 BLVRA BMI1 BMP2K BMS1 BOD1L1 BOLA1 BOLA3 BOP1 BORCS6 BPNT1 BPTF BRD1 BRD7 BRIX1 BRK1 BRME1 BRPF1 BTF3 BUB3 BUD23 BUD31 BYSL BZW1 BZW2 C12orf57 C18orf32 C1QBP C1orf174 C1orf53 C22orf39 C2orf69 C3orf38 C5orf22 C5orf24 C8orf33 C8orf82 CA8 CACUL1 CACYBP CAD CALCOCO1 CALR CAMK2G CAMK4 CAND1 CAP1 CAPG CAPN1 CAPNS1 CAPRIN1 CAPZA1 CAPZA2 CAPZB CARD11 CARS1 CARTPT CASC3 CASP2 CASP7 CASP8 CAST CBFA2T2 CBFB CBLB CBX1 CBX2 CBX3 CBX4 CBX5 CBX8 CCAR2 CCDC117 CCDC127 CCDC174 CCDC25 CCDC34 CCDC59 CCDC71L CCDC86 CCDC91 CCDC97 CCM2 CCNB1 CCNB2 CCNE2 CCNH CCNL2 CCNYL1 CCP110 CCT2 CCT3 CCT4 CCT5 CCT6A CCT7 CCT8 CD2BP2 CD81 CDC123 CDC16 CDC20 CDC23 CDC34 CDC37 CDC40 CDC42 CDC45 CDC50A CDCA2 CDCA5 CDCA7 CDK2 CDK5 CDK6 CDK7 CDK8 CDKN2AIP CDKN3 CDS2 CDT1 CEBPB CEBPZ CELF1 CELF2 CENPB CENPC CENPH CENPK CENPM CENPO CENPP CENPT CENPU CEP41 CEP44 CEP55 CEP97 CERK CERT1 CFAP36 CFL1 CGGBP1 CHAF1A CHAF1B CHAMP1 CHCHD3 CHD1 CHD2 CHD3 CHD4 CHD8 CHEK2 CHI3L2 CHLSN CHMP1A CHMP5 CHORDC1 CHRAC1 CHTF18 CIAO1 CIAO2B CIAO3 CISD2 CKAP2 CKAP2L CKAP5 CLIC1 CLIC4 CLNS1A CLP1 CLPB CLPX CLSPN CLTB CLTC CMAS CMC1 CMSS1 CNBP CNN2 CNOT1 CNOT10 CNOT2 CNOT4 CNOT9 CNST COA7 COG5 COL6A6 COMMD3 COMMD6 COMT COPA COPB1 COPE COPS4 COPS6 COQ3 COQ8B COQ9 CORO1A CORO1C CORO7 COTL1 COX11 COX17 COX6B1 COXFA4 CPNE1 CPNE3 CPOX CPPED1 CPSF1 CPSF3 CPSF4 CPSF6 CPT1A CPT2 CRACR2A CRBN CRKL CRYZ CS CSDE1 CSE1L CSK CSNK2B CSRP1 CSTF2 CSTF2T CTBP1 CTCF CTDP1 CTNNBL1 CTPS1 CTR9 CTSB CTSC CTU2 CUL4A CUTA CUTC CUX1 CWC25 CWF19L1 CYB5R3 CYC1 CYFIP2 CYRIB DAP3 DARS1 DARS2 DAXX DAZAP1 DBN1 DBNL DBR1 DCK DCLRE1A DCPS DCTN1 DCTN3 DCTN4 DCXR DDA1 DDAH2 DDB1 DDB2 DDI2 DDX1 DDX10 DDX17 DDX18 DDX19A DDX20 DDX21 DDX24 DDX27 DDX31 DDX39A DDX39B DDX3Y DDX46 DDX49 DDX5 DDX50 DDX51 DDX54 DDX56 DDX6 DEF6 DEK DENND2A DENND4C DFFA DGCR8 DGUOK DHCR24 DHCR7 DHPS DHRS7 DHX15 DHX16 DHX30 DHX37 DHX8 DHX9 DIAPH1 DIDO1 DIS3 DKC1 DLAT DLD DLG1 DLGAP5 DMAC2 DNAAF5 DNAJA1 DNAJB1 DNAJC1 DNAJC11 DNAJC2 DNAJC7 DNAJC9 DNM1L DNM2 DNMBP DNMT1 DNTT DNTTIP2 DOK1 DPF2 DPH6 DPP3 DPYSL2 DR1 DRAP1 DRG1 DRG2 DSN1 DSTN DTL DTNBP1 DTYMK DUS3L DUSP3 DUT DVL2 DYNC1H1 DYNLL1 DYNLL2 DYNLT1 DYRK1A E2F4 E2F5 EARS2 ECH1 ECHDC1 ECHS1 ECI2 ECT2 EDC3 EDC4 EED EEF1A1 EEF1AKMT2 EEF1B2 EEF1D EEF1E1 EEF1G EEF2 EEFSEC EFEMP1 EFHD2 EFL1 EFTUD2 EHBP1 EHBP1L1 EIF1 EIF1AD EIF1B EIF2A EIF2B4 EIF2D EIF2S1 EIF2S2 EIF2S3 EIF3B EIF3D EIF3E EIF3G EIF3H EIF3I EIF3J EIF3K EIF3L EIF3M EIF4A1 EIF4A2 EIF4A3 EIF4B EIF4EBP2 EIF4G1 EIF4H EIF5A EIF5A2 EIF5B EIF6 ELAC2 ELF2 ELOA ELOB ELOC ELOVL5 ELP4 EMC4 EMC6 EMG1 ENO2 ENOPH1 ENOSF1 EP300 EPB41 EPC1 EPHX2 EPRS1 EPS15 ERAL1 ERAP1 ERC1 ERCC3 ERCC5 ERCC6L ERH ERI1 ERI3 ERO1A ERP44 ESCO1 ESCO2 ESD ESF1 ESR1 ESS2 ESYT1 ETF1 ETFB ETHE1 ETS1 EWSR1 EXOG EXOSC1 EXOSC10 EXOSC2 EXOSC3 EXOSC4 EXOSC5 EXOSC6 EXOSC7 EXOSC9 EZR FABP5 FADD FAF2 FAH FAHD1 FAM120A FAM221A FAM3C FAM86B1 FANCD2 FARSA FARSB FASN FASTKD4 FBL FBXL12 FBXO38 FBXO7 FCF1 FDFT1 FDPS FECH FEN1 FERMT3 FGFR1OP2 FH FHIP2A FHL1 FIP1L1 FKBP15 FKBP1A FKBP3 FKBP4 FKBP8 FLAD1 FLI1 FLII FLNA FLNB FLT3 FLYWCH2 FMC1 FN3KRP FNBP1 FNBP4 FOXK1 FOXP1 FRYL FSTL4 FTO FTSJ3 FUBP1 FUBP3 FUS FXR1 FYRD1 FYTTD1 G6PC3 G6PD GABPA GADD45GIP1 GAK GALE GAMT GANAB GAPDH GAPVD1 GAR1 GARS1 GART GATAD2A GATAD2B GATB GATD1 GBF1 GCAT GCDH GCLM GCSH GDI1 GDI2 GEMIN2 GET4 GFOD2 GFPT1 GGCT GHITM GID4 GIGYF2 GIMAP1 GIMAP5 GIMAP6 GIMAP7 GIT1 GLA GLIPR1L1 GLIPR2 GLO1 GLOD4 GLRX GLRX3 GLRX5 GLS GLUD1 GMDS GMEB1 GMFB GMPPA GMPPB GMPS GNA13 GNAI2 GNAI3 GNAQ GNB1 GNB1L GNB2 GNG2 GNG5 GNL2 GNL3 GNL3L GNPAT GNPNAT1 GOLGA2 GOLGA3 GOLGA7B GOLGB1 GOLPH3 GOLPH3L GON7 GORASP2 GOT2 GPATCH11 GPATCH2 GPATCH8 GPHN GPI GPKOW GPS1 GPX1 GPX4 GRB2 GRHPR GRPEL1 GRPEL2 GRSF1 GRWD1 GSDMD GSK3B GSKIP GSPT2 GSR GSTCD GSTK1 GSTM1 GSTM2 GSTM3 GSTO1 GSTP1 GTF2E2 GTF2F1 GTF2H1 GTF2H4 GTF2I GTF3C1 GTF3C3 GTF3C5 GTF3C6 GTSF1 GUCY1A2 GUK1 HACL2 HADH HADHA HARS2 HAUS8 HCCS HCFC1 HCLS1 HDDC2 HDGF HDGFL2 HDGFL3 HDHD3 HDHD5 HDIP1 HECTD3 HELLS HEPH HERPUD2 HGD HGH1 HGS HINT1 HINT2 HJURP HK1 HK2 HLA-A HLTF HMGB1 HMGB2 HMGB3 HMGCL HMOX2 HNRNPA0 HNRNPA1 HNRNPA2B1 HNRNPA3 HNRNPD HNRNPDL HNRNPF HNRNPH1 HNRNPK HNRNPL HNRNPLL HNRNPM HNRNPR HNRNPU HNRNPUL1 HNRNPUL2 HPF1 HPGD HPRT1 HRAS HS1BP3 HSD17B10 HSD17B12 HSD17B4 HSD17B8 HSDL1 HSDL2 HSP90AA1 HSP90AB1 HSP90B1 HSPA14 HSPA8 HSPA9 HSPD1 HSPH1 HTATSF1 HUS1 HUWE1 HYOU1 IAH1 IARS1 IARS2 IBA57 IDH1 IDH2 IDH3A IDH3B IFI16 IFIT5 IFT27 IGF2BP1 IGF2BP3 IGFLR1 IGFN1 IK IKZF1 IKZF2 ILF3 ILK ILKAP IMMT IMP3 IMPDH2 INCENP INF2 INO80E INTS11 INTS14 INTS6 INTS9 IPO5 IPO9 IRF2BP1 IRF2BP2 IRF2BPL IRF3 ISCA2 ISCU ISG15 ISOC2 ITGA4 ITGAL ITGB4 ITPA IVNS1ABP JADE3 JARID2 JPH1 KARS1 KAT6A KAT7 KATNB1 KBTBD11 KCNAB2 KCNH2 KCNJ16 KCTD12 KDM1A KDM2A KDM3B KHNYN KHSRP KIF11 KIF21B KIF22 KIF2A KIF2C KIF4A KIN KLHDC3 KLHDC4 KLHL10 KLHL25 KMT5C KNL1 KNOP1 KNSTRN KPNA1 KPNA2 KPNA3 KPNA4 KPNB1 KRR1 KTN1 L2HGDH LAMTOR3 LANCL1 LANCL2 LAP3 LARP4 LARS1 LARS2 LAS1L LCK LCP1 LDB1 LDHA LDHAL6A LEF1 LEMD3 LENG8 LEPROTL1 LETM1 LGALS9 LGMN LIG1 LIG3 LIG4 LIMD1 LIMK2 LIMS1 LIN37 LMNB1 LMNB2 LONP1 LPP LPXN LRBA LRCH2 LRIF1 LRP4 LRPPRC LRRC17 LRRC47 LRRC57 LRRC59 LRRFIP1 LRWD1 LSM11 LSM14A LSM14B LSM2 LSM4 LSS LTAP1 LUC7L2 LUC7L3 LUZP1 LYPLA1 LYPLA2 LYRM7 LZTS1 MACF1 MACROD1 MACROH2A1 MAGED2 MAGOHB MAP1A MAP1S MAP2K2 MAP2K3 MAP2K4 MAP2K7 MAP3K20 MAP4 MAP4K1 MAP4K3 MAPK1 MAPK14 MAPK8 MAPK9 MAPKAPK3 MAPRE1 MAPRE2 MARCHF5 MARCKSL1 MARK3 MARS1 MARS2 MAT2A MAT2B MATR3 MBD1 MBD2 MBD3 MBIP MBNL1 MCAT MCCC1 MCM10 MCM2 MCM3 MCM4 MCM5 MCM6 MCM7 MCMBP MCTS1 MCU MDC1 MDH1 MDH2 MDP1 ME2 MECR MED1 MED17 MED21 MED30 MED31 MED4 MED8 MEN1 MEPCE MERTK MESD METAP1 METTL15 METTL16 METTL2A MEX3C MGME1 MGST3 MICU1 MICU2 MIER3 MIF MIF4GD MINK1 MINPP1 MIS18BP1 MKI67 MKRN3 MLEC MLH1 MLKL MLX MMAA MMAB MMS19 MMS22L MND1 MOB3A MOCS1 MON1B MORF4L2 MOV10 MPC2 MPG MPHOSPH10 MPHOSPH8 MPI MPP1 MPST MPV17L2 MRGBP MRM2 MRM3 MRPL10 MRPL11 MRPL16 MRPL18 MRPL19 MRPL21 MRPL24 MRPL33 MRPL35 MRPL37 MRPL39 MRPL47 MRPL50 MRPL54 MRPL58 MRPS11 MRPS17 MRPS18B MRPS18C MRPS2 MRPS22 MRPS25 MRPS27 MRPS5 MRPS6 MRPS7 MRPS9 MRRF MRTO4 MSL1 MSL3 MSRB2 MT1X MTA2 MTA3 MTCH2 MTERF3 MTF2 MTFR1 MTFR1L MTHFD1L MTHFD2 MTPAP MTPN MTX1 MTX2 MVB12A MVD MVK MYBBP1A MYH9 MYL12A MYL6B MYO18B MYO1G MZT1 NAA10 NAA15 NAA30 NAA38 NAA40 NAA50 NABP2 NACC1 NADSYN1 NAGK NAIF1 NAMPT NAP1L1 NAPA NARF NASP NAT10 NAT14 NAXE NCAM1 NCAPD3 NCAPG NCAPH NCAPH2 NCBP1 NCBP2 NCKAP1L NCKIPSD NCOA7 NDC1 NDRG3 NDST3 NDUFA5 NDUFA7 NDUFAB1 NDUFAF4 NDUFB1 NDUFS1 NDUFS8 NDUFV1 NEK1 NEK7 NEK9 NFATC2 NFATC2IP NFIA NFKB1 NFS1 NFU1 NFXL1 NHEJ1 NHERF1 NHLRC2 NHP2 NIFK NIP7 NIPBL NIPSNAP1 NIT1 NIT2 NKAP NKRF NKTR NLRP4 NMRAL1 NOA1 NOB1 NOCT NOL10 NOL11 NOL7 NOL8 NONO NOP10 NOP56 NOP58 NOP9 NOSIP NPM1 NPM3 NRAS NRF1 NSA2 NSD2 NSDHL NSF NSMCE3 NSMCE4A NSUN2 NSUN4 NSUN5 NTHL1 NTMT1 NTPCR NUBP1 NUBP2 NUCLEOLIN NUDCD1 NUDCD2 NUDT11 NUDT16L1 NUDT8 NUFIP2 NUMA1 NUMB NUP133 NUP153 NUP155 NUP188 NUP205 NUP214 NUP35 NUP50 NUP54 NUP58 NUP62 NUP93 NUP98 NUSAP1 NUTF2 NVL NXF1 OARD1 OAS2 OAT OCIAD1 OCIAD2 OGFR OLA1 OPA3 ORC1 ORC2 ORC5 ORC6 OSBPL11 OSBPL8 OSGEP OSTC OTUD3 OTUD6B OVCA2 OXCT1 P2RX7 P4HB PA2G4 PABPC1 PABPN1 PAFAH1B2 PAFAH1B3 PAICS PAIP2 PAK1IP1 PAK2 PAK4 PAPSS1 PARD3 PARK7 PARP1 PARP10 PAXX PBK PBRM1 PCBP1 PCBP2 PCBP3 PCK2 PCLAF PCNA PCNT PDCD11 PDCD2 PDCD2L PDCD4 PDCD6 PDCD6IP PDCL3 PDF PDHA1 PDHB PDIA3 PDIA4 PDIA6 PDK1 PDK3 PDK4 PDLIM1 PDP1 PDS5A PDS5B PDSS2 PDXP PEBP1 PECR PEPD PES1 PEX1 PEX19 PEX5 PFAS PFDN5 PFKL PFKP PFN1 PFN2 PGAM1 PGD PGK1 PGLS PGP PGPEP1 PGRMC2 PHC2 PHF10 PHF12 PHF20 PHF3 PHF5A PHF6 PHGDH PHIP PHPT1 PI4KA PIAS4 PIH1D1 PIKFYVE PIMREG PIN1 PINX1 PISD PITPNB PITPNC1 PITRM1 PITX2 PKM PKNOX1 PLAA PLEC PLEKHF2 PLG PLIN3 PLK1 PLOD3 PLRG1 PLS3 PLXNA1 PMF1 PML PMPCA PMPCB PNN PNO1 PNP PNPT1 POC5 POGK POGZ POLA1 POLA2 POLD2 POLD3 POLDIP3 POLE3 POLE4 POLG POLR1C POLR1D POLR1G POLR1H POLR2G POLR2I POLRMT POP4 POP7 POTEE PPA1 PPA2 PPAN PPAT PPIA PPIB PPID PPIE PPIF PPIG PPIH PPIL3 PPIL4 PPM1B PPM1D PPM1G PPME1 PPP1CB PPP1R14B PPP1R18 PPP1R2 PPP1R7 PPP2CA PPP2CB PPP2R1A PPP2R1B PPP4R2 PPP5C PPP6C PPP6R1 PPTC7 PRAF2 PRAME PRDX1 PRDX2 PRDX3 PRDX5 PRDX6 PREB PREP PRKAA1 PRKAA2 PRKAB1 PRKAR1A PRKCA PRKCB PRKCD PRKCQ PRKDC PRKRA PRMT1 PRMT2IP PRMT5 PRORP PROSER1 PRP4K PRPF19 PRPF4 PRPF6 PRPF8 PRPS1 PRPS2 PRR5 PRRC2A PSAP PSAT1 PSIP1 PSMA1 PSMA2 PSMA4 PSMA5 PSMA6 PSMA7 PSMB2 PSMB5 PSMB7 PSMB8 PSMC1 PSMC2 PSMC3 PSMC4 PSMC5 PSMD10 PSMD12 PSMD13 PSMD14 PSMD2 PSMD3 PSMD4 PSMD5 PSMD7 PSMD8 PSMD9 PSME1 PSME3 PSME3IP1 PSMG2 PSMG4 PSPC1 PSPH PSRC1 PTBP1 PTBP3 PTGES2 PTGES3 PTPN1 PTPN2 PTPRC PTPRCAP PTRH1 PUF60 PUM3 PWP2 PXN PYCR1 PYCR2 PYURF QARS1 RAB14 RAB15 RAB18 RAB21 RAB24 RAB28 RAB29 RAB2B RAB33A RAB43 RAB5A RAB5B RAB5C RAB7A RABAC1 RABGGTB RABIF RABL3 RAC1 RAC2 RACGAP1 RACK1 RAD1 RAD18 RAD21 RAD51AP1 RAD54B RAD54L2 RAE1 RAF1 RAI1 RALGAPB RAN RANBP1 RANBP2 RANBP3 RAP1B RAP2A RAP2B RAP2C RAPGEF1 RAPGEF6 RARS1 RARS2 RB1 RBBP4 RBBP6 RBBP7 RBM12B RBM14 RBM15 RBM15B RBM17 RBM19 RBM22 RBM25 RBM26 RBM27 RBM28 RBM34 RBM39 RBM42 RBM5 RBM6 RBMXL1 RBPJ RCC1 RCC2 RCL1 RCSD1 RDH11 RDH13 RDH14 RECQL REEP4 REEP5 RELA REXO4 RFC1 RFC2 RFC3 RFC4 RFC5 RFTN1 RFX5 RFXAP RGS14 RHOC RHOG RIF1 RIMOC1 RING1 RIOK1 RIOK2 RIT1 RMDN1 RMP64 RNASEH2A RNASEH2C RNF10 RNF113A RNF114 RNF169 RNF2 RNF214 RNH1 RNMT ROCK1 RPA1 RPA3 RPAP1 RPAP2 RPE RPH3A RPL10A RPL11 RPL12 RPL13A RPL14 RPL17 RPL18 RPL18A RPL23 RPL24 RPL27A RPL28 RPL3 RPL30 RPL32 RPL34 RPL36 RPL36AL RPL37 RPL37A RPL4 RPL5 RPL6 RPL7 RPL7A RPL8 RPLP0 RPLP1 RPN1 RPP14 RPP30 RPP40 RPRD1A RPRD1B RPRD2 RPS11 RPS12 RPS14 RPS15A RPS16 RPS17 RPS2 RPS20 RPS21 RPS23 RPS25 RPS26 RPS27 RPS27A RPS28 RPS29 RPS3 RPS3A RPS4X RPS4Y2 RPS5 RPS6 RPS6KA1 RPS6KA3 RPS8 RPSA RPUSD2 RPUSD3 RRBP1 RREB1 RRM1 RRM2 RRP1 RRP12 RRP1B RRP7A RRP8 RRP9 RRS1 RSAD1 RSBN1 RSBN1L RSF1 RSL1D1 RSRC2 RTCB RTN4 RTN4IP1 RTRAF RUFY1 RUNX1 RUVBL1 RUVBL2 RXRB SAAL1 SAE1 SAFB SAFB2 SAMM50 SAP130 SARS1 SARS2 SART1 SATB1 SCAF1 SCAF11 SCAF4 SCFD2 SCML2 SCP2 SDHA SDHAF3 SDHB SDHC SEC13 SEC22A SEC61A1 SEC61B SEC63 SECISBP2 SEH1L SENP3 SENP7 SEPTIN2 SEPTIN3 SEPTIN6 SEPTIN9 SERGEF SERPINB8 SETD2 SF1 SF3A1 SF3A3 SF3B1 SF3B2 SF3B3 SF3B6 SFPQ SFR1 SFSWAP SFT2D3 SFXN1 SGF29 SGO2 SGTA SGTB SH2D1A SH2D4A SH3GL1 SH3KBP1 SHKBP1 SHMT1 SHMT2 SIGIRR SIRAL2 SIRT1 SIRT6 SIVA1 SIX6 SKA1 SKIC2 SKP1 SLBP SLC25A10 SLC25A11 SLC25A20 SLC25A3 SLC25A40 SLC25A46 SLC25A5 SLC25A6 SLC4A1AP SLIRP SLK SLU7 SMAD2 SMAP2 SMARCA2 SMARCA4 SMARCA5 SMARCAD1 SMARCB1 SMARCC1 SMARCC2 SMARCD1 SMARCD2 SMC1A SMC2 SMCHD1 SMG6 SMNDC1 SMPD4 SMS SMU1 SMYD5 SNAP23 SNAPIN SND1 SNF8 SNIP1 SNRK SNRNP200 SNRNP40 SNRNP70 SNRPB SNRPC SNRPD2 SNRPD3 SNRPF SNU13 SNX1 SNX27 SNX3 SOAT1 SOD1 SON SORBS3 SORD SP1 SP100 SP110 SP4 SP6 SPAG9 SPAST SPATS2 SPC25 SPCS2 SPEN SPG7 SPOUT1 SPR SPTAN1 SPTBN1 SPTLC1 SPTLC2 SPTY2D1 SQOR SQSTM1 SRBD1 SRCAP SREK1 SRI SRM SRP19 SRP68 SRP72 SRP9 SRPK1 SRPK2 SRPRA SRPRB SRRM2 SRSF1 SRSF3 SRSF9 SS18L1 SSB SSBP2 SSBP3 SSNA1 SSRP1 ST13 STAG2 STAMBP STAMBPL1 STARD7 STAT1 STAU1 STEEP1 STIM2 STIP1 STK10 STK24 STK26 STK38 STK39 STRAP STRBP STRIP1 STRN STUB1 STX10 STX12 STXBP1 SUCLA2 SUCLG1 SUCLG2 SUGP2 SUGT1 SUPT16H SUPT5H SUPT6H SUPV3L1 SURF4 SURF6 SUSD1 SUZ12 SVIL SYAP1 SYDE1 SYMPK SYNCRIP SYNE2 TACC1 TACC3 TACO1 TADA3 TAF15 TAF4 TAF5 TAF6 TAGLN2 TAL1 TALDO1 TAMM41 TAP1 TAP2 TARBP2 TARDBP TARS1 TARS2 TASP1 TBC1D10A TBC1D10C TBC1D13 TBC1D15 TBCA TBCB TBCE TBL1X TBL1XR1 TBL2 TBL3 TCERG1 TCF12 TCF20 TCOF1 TCP1 TDP2 TDRD7 TDRKH TELO2 TEPSIN TERF1 TERF2 TFAP4 TFCP2 TFDP1 TFG TGS1 THAP11 THEM6 THNSL1 THOC1 THOC2 THOC3 THOC6 THOC7 THUMPD1 THYN1 TIAL1 TIGAR TIMCC TIMELESS TIMM17A TIMM17B TIMM29 TIMM50 TIPRL TKT TLE3 TLE5 TLN1 TMED7 TMED8 TMEM126A TMEM147 TMEM209 TMEM33 TMEM50A TMF1 TMOD3 TMPO TMPRSS12 TMX1 TNFAIP8 TNPO1 TNRC6C TOE1 TOMM34 TOMM40 TOP1 TOP2A TOP2B TOPBP1 TOR1AIP1 TP53BP1 TPI1 TPMT TPP1 TPP2 TPT1 TPX2 TRA2A TRA2B TRABD TRAF3 TRAF3IP3 TRAP1 TRAPPC1 TRAPPC2L TRAPPC3 TRAPPC4 TRDN TRERF1 TRIM25 TRIM28 TRIM33 TRIO TRIP12 TRIP13 TRIP4 TRIR TRMT10C TRMT112 TRMT1L TRMT2A TRMT61A TRMT61B TRMU TRNT1 TRPT1 TRUB1 TSEN15 TSFM TSLIG3B TSR1 TSR2 TSR3 TTC1 TTC21B TTC33 TTC4 TTF1 TTF2 TTK TTLL12 TUBA1A TUBA1B TUBA1C TUBA3E TUBA4A TUBB2A TUBB2B TUBB4B TUBGCP2 TWF2 TWNK TXLNA TXLNG TXN TXN2 TXNDC17 TXNL1 TXNRD1 U2AF2 U2SURP UBA1 UBA2 UBA5 UBA52 UBAP1 UBAP2 UBE2D4 UBE2F UBE2G1 UBE2G2 UBE2I UBE2J1 UBE2K UBE2L3 UBE2L6 UBE2M UBE2N UBE2O UBE2Q1 UBE2R2 UBE2S UBE3A UBE4A UBR1 UBR4 UBR5 UBR7 UBTF UBXN4 UBXN6 UBXN7 UCHL3 UCHL5 UCK2 UFC1 UFD1 UFL1 UGP2 UHRF1 UIMC1 UNC119B UNK UPF1 UPF3B UQCC1 UQCC2 UQCRC1 UQCRC2 UQCRH URB1 UROD USP10 USP14 USP16 USP22 USP34 USP36 USP5 USP7 UTP11 UTP14A UTP15 UTP18 UTP3 UTP4 UTP6 VAMP7 VAPA VAPB VASP VAT1 VAV1 VAV3 VCP VDAC1 VDAC2 VDAC3 VEZF1 VIM VPS26B VPS28 VPS35 VPS36 VPS39 VPS4A VPS4B VRK1 VRK3 VTA1 WAC WAPL WASF2 WDCP WDFY1 WDHD1 WDR1 WDR18 WDR36 WDR4 WDR43 WDR45B WDR46 WDR55 WDR74 WDR75 WDR76 WDR77 WDR89 WEE1 WIPF1 WIPI2 WRNIP1 WTAP XIAP XPC XPO1 XPO5 XPO7 XRCC5 XRCC6 XRN2 YARS1 YARS2 YJU2 YLPM1 YME1L1 YRDC YTHDC2 YTHDF2 YWHAE YWHAG YWHAH YWHAQ YWHAZ ZAP70 ZBED4 ZBTB1 ZBTB33 ZBTB35 ZBTB40 ZBTB43 ZC3H11A ZC3H13 ZC3H15 ZC3H18 ZC3H8 ZC3HAV1 ZC3HAV1L ZCCHC17 ZDHHC20 ZEB1 ZFAND2B ZFAND5 ZFC3H1 ZFPL1 ZFYVE16 ZMAT2 ZMYM2 ZMYM3 ZMYM4 ZMYND8 ZNF106 ZNF24 ZNF280C ZNF280D ZNF292 ZNF311 ZNF318 ZNF346 ZNF384 ZNF428 ZNF486 ZNF512 ZNF518A ZNF541 ZNF556 ZNF592 ZNF622 ZNF638 ZNF644 ZNHIT2 ZNHIT3 ZNRD2 ZWILCH
